Paper: PMC12547697
Gene lists read by software from the paper's tables and supplementary files (Rummagene). Names were converted to human gene symbols, whatever the organism studied; row order is not kept.

Column: Table1.xlsx-Table_S1-Unnamed_1
Genes (101): ABCB1, ABCG2, ACHE, ADORA1, AKR1B1, ALOX5, AMY1A, APP, ATP1A1, AURKA, AURKB, AURKC, BCHE, CA1, CA13, CA2, CDK5, CDK5R1, CHRNA7, COMT, CXCR4, CYP19A1, CYSLTR2, DRD2, DRD4, EDNRA, EDNRB, EGFR, EIF4A1, ELANE, EPHX2, ESR1, ESR2, F2, F3, F7, FGFR1, FLT1, FLT4, GRM2, GSK3B, HDAC2, HRH1, HRH2, HRH3, HSP90AA1, IKBKB, IMPDH2, KCNA3, KDR, KISS1R, KIT, LCK, MAOA, MAOB, MAPKAPK2, MAPKAPK5, MCL1, MET, MMP12, MMP2, NOS2, ODC1, OPRM1, PDGFRA, PDPK1, PPARG, PRKACA, PRKCA, PRKCB, PRKCG, PRKCH, PRKCQ, PRKCZ, PTGER2, PTGER3, PTGER4, PTGES, PTGS1, PTGS2, PTPN1, PTPN2, RARA, SLC28A3, SLC5A1, SLC5A2, SLC5A4, SLC6A3, SNCA, SRC, SRD5A1, TDP1, TERT, TLR9, TOP1, TOP2A, TP53, TUBB1, TXN, TYR, VCP

Column: Table1.xlsx-Table_S2-Unnamed_1
Genes (1626): A2M, AASS, ABAT, ABCA1, ABCB1, ABCB10, ABCB7, ABCC8, ABCC9, ABCG1, ABCG2, ABL1, ACACA, ACE, ACE2, ACHE, ACOD1, ACP1, ACSL4, ACSS2, ACTA1, ACTA2, ACTB, ACTC1, ACTG1, ACTN4, ACVR1B, ACVR2B, ADA, ADAM10, ADAM11, ADAM17, ADAMTS1, ADAMTS13, ADAMTS20, ADAMTS3, ADAMTS5, ADAMTS8, ADAMTS9, ADAMTSL1, ADCY1, ADCY10, ADCYAP1, ADGRG6, ADIPOQ, ADK, ADM, ADNP, ADORA1, ADORA2A, ADORA2B, ADORA3, ADPRH, ADPRS, ADRB1, ADRB2, ADRB3, AGER, AGFG1, AGGF1, AGRN, AGT, AGTR1, AGTR2, AGXT2, AHR, AHSG, AHSP, AIF1, AIFM1, AIM2, AIMP1, AK1, AKR1B1, AKT1, AKT2, AKT3, ALB, ALDH1A1, ALDH2, ALDH5A1, ALDH9A1, ALDOA, ALOX12, ALOX15, ALOX5, AMBP, AMD1, AMPD1, AMPD3, ANG, ANGPT1, ANGPT2, ANGPTL4, ANK2, ANK3, ANKRD1, ANO1, ANPEP, ANXA1, ANXA2, ANXA5, ANXA6, ANXA7, AOC1, AOC3, AOX1, APAF1, APEX1, APLN, APLNR, APOA1, APOB, APOC1, APOC3, APOD, APOH, APOL4, APOM, APOO, APP, APRT, AQP1, AQP4, AQP5, AQP8, AQP9, ARF1, ARF6, ARG1, ARG2, ARID1B, ARMC10, ARRB1, ART3, ASIC1, ATF2, ATF3, ATF4, ATF6, ATG10, ATG12, ATG16L1, ATG3, ATG4B, ATG4C, ATG5, ATG7, ATG9A, ATM, ATP1A1, ATP1A2, ATP2A1, ATP2A2, ATP2B4, ATP5F1A, ATP5F1B, ATP5F1E, ATP5MC1, ATP7A, ATP7B, ATR, AVP, AXL, B2M, B3GALT4, B4GALT6, BAD, BAG1, BAK1, BAX, BCAR1, BCHE, BCKDHB, BCKDK, BCL2, BCL2L1, BCL2L11, BCL2L13, BCL2L14, BDKRB1, BDKRB2, BDNF, BECN1, BEST1, BGN, BID, BIK, BIRC2, BIRC5, BLOC1S1, BLVRA, BLVRB, BLZF1, BMI1, BMP2, BMP4, BMP6, BMP7, BMPER, BNIP3, BPI, BRCA1, BRCA2, BRCC3, BRD4, BSCL2, BSG, BTG2, BTK, C1D, C1QA, C1QTNF1, C1QTNF3, C1R, C1S, C3, C3AR1, C4A, C4B, C5, C5AR1, CA1, CA2, CA3, CA9, CACNA1B, CACNA1C, CACNA1H, CACNA2D3, CADPS, CALCA, CALCRL, CALM1, CALM2, CALR, CAMK2A, CAMK2B, CAMK2G, CAMK2N1, CAMK4, CAMKK2, CANT1, CAPN1, CAPN2, CAPN5, CARTPT, CASP1, CASP14, CASP2, CASP3, CASP4, CASP6, CASP7, CASP8, CASP9, CASR, CAST, CAT, CAV1, CAV3, CBL, CBR1, CBS, CCDC6, CCK, CCL2, CCL20, CCL22, CCL26, CCL3, CCL5, CCN1, CCN2, CCND1, CCNL2, CCR2, CCR5, CCR6, CD14, CD163, CD226, CD274, CD34, CD36, CD38, CD40, CD40LG, CD44, CD46, CD47, CD55, CD58, CD59, CD5L, CD69, CD74, CD80, CD86, CDC42, CDH5, CDK5, CDK5R1, CDKN1A, CDKN2A, CDKN3, CDON, CEACAM1, CEACAM3, CEACAM5, CEBPA, CELF2, CELSR1, CEMIP2, CERK, CFB, CFH, CFLAR, CFP, CFTR, CGB5, CHAT, CHEK1, CHEK2, CHGA, CHI3L1, CHKA, CHMP2A, CHRDL1, CHRFAM7A, CHRM2, CHRM3, CHRNA7, CHUK, CIITA, CIRBP, CISD2, CKB, CKLF, CKM, CKMT2, CLCF1, CLCN2, CLCN3, CLDN5, CLEC3B, CLEC4A, CLU, CNDP1, CNPY3, CNR1, CNR2, CNRIP1, CNTF, COL18A1, COL1A1, COL20A1, COL3A1, COL4A1, COL4A2, COL6A1, COL6A2, COL6A3, COL6A5, COL7A1, COMT, COPA, COX4I1, COX5A, CP, CPB2, CPOX, CPT1A, CPT1B, CPT2, CR1, CREB1, CREB3, CREB3L1, CRH, CRHR2, CRK, CRP, CRYAB, CS, CSF1, CSF1R, CSF2, CSF2RB, CSF3, CSN3, CSNK2A1, CSNK2A2, CST3, CTF1, CTH, CTLA4, CTNNA3, CTNNB1, CTRL, CTSB, CTSD, CTSG, CTSL, CTSS, CTTN, CUBN, CUL3, CUL4A, CX3CL1, CX3CR1, CXCL1, CXCL10, CXCL11, CXCL12, CXCL13, CXCL16, CXCL2, CXCL5, CXCL8, CXCL9, CXCR1, CXCR2, CXCR3, CXCR4, CYBA, CYBB, CYCS, CYGB, CYP1B1, CYP27B1, CYP2B6, CYP2C19, CYP2C8, CYP2C9, CYP2E1, CYP2J2, CYSLTR1, CYSLTR2, DAO, DAPK1, DAPK2, DAXX, DBI, DCN, DDAH1, DDAH2, DDIT3, DDIT4, DEFA1, DENND4C, DES, DGKQ, DHCR7, DIABLO, DIAPH1, DLD, DLG4, DNAH8, DNAJC7, DNASE1, DNM1L, DNM2, DNMT1, DPP4, DPYSL2, DRD2, DSG2, DTX3L, DUSP1, DUSP19, DUSP6, E2F1, ECE1, EDN1, EDNRA, EDNRB, EED, EEF1A1, EEF2, EFNA1, EFS, EGF, EGFR, EGLN1, EGLN3, EGR1, EGR2, EGR3, EIF2AK3, EIF2S1, EIF4A2, EIF4E, EIF4EBP1, EIF4G1, EIF5, EIF5A, ELANE, ELAVL1, ENG, ENO1, ENO2, ENO3, ENTPD1, ENTPD2, EPAS1, EPCAM, EPHA2, EPHA3, EPHA4, EPHB2, EPHX1, EPHX2, EPO, EPOR, EPRS1, EPX, ERBB4, ERCC2, ERN1, ESM1, ESR1, EVA1A, EXOC5, EZH2, F10, F11, F11R, F12, F13A1, F2, F2R, F2RL1, F3, F5, F8, FABP1, FABP12, FABP2, FABP3, FABP4, FABP5, FADD, FAIM2, FAS, FASLG, FASN, FBLN2, FBXO32, FBXW7, FCGR3A, FCGR3B, FCN1, FCN2, FFAR2, FGA, FGB, FGF1, FGF19, FGF2, FGF21, FGF23, FGF4, FGF7, FGFR2, FHL2, FIS1, FKBP1A, FKBP4, FLNA, FLNC, FLRT3, FLT1, FMR1, FN1, FNDC3B, FNDC5, FOS, FOXC1, FOXC2, FOXM1, FOXO1, FOXO3, FOXO4, FOXP2, FPR1, FPR2, FRAS1, FST, FSTL1, FTO, FUNDC1, FUS, FXYD1, FXYD4, FYN, G6PC1, G6PD, GAB2, GABBR2, GAD1, GADD45A, GAL, GAPDH, GAST, GATA4, GBA3, GC, GCG, GCH1, GCK, GCKR, GCLC, GCLM, GDF15, GDNF, GFAP, GFER, GGT1, GH1, GHRH, GHRL, GIT1, GJA1, GJB1, GJC1, GLO1, GLRX, GLS, GLUD1, GLUL, GNA11, GNAI1, GNAI2, GORASP1, GOT1, GOT2, GP1BA, GPER1, GPNMB, GPR31, GPR39, GPR4, GPR55, GPR65, GPT, GPX1, GPX3, GPX4, GREM1, GRIA1, GRIA4, GRIK1, GRIK2, GRIN1, GRIN2A, GRIN2B, GRK2, GRM5, GRN, GRP, GSDMD, GSDME, GSK3B, GSR, GSS, GSTA2, GSTM1, GSTM3, GSTP1, GSTT1, GUSB, GZMB, H2AX, H2BC3, HABP2, HADHA, HADHB, HAMP, HAVCR1, HAVCR2, HAX1, HBEGF, HBG2, HCAR1, HCRT, HCRTR1, HDAC1, HDAC6, HDAC9, HECTD4, HES1, HGF, HIC2, HIF1A, HIF3A, HILPDA, HJV, HK2, HLA-G, HMGB1, HMGCR, HMOX1, HMOX2, HNF1A, HNF1B, HOXA5, HP, HPRT1, HPX, HRG, HRH1, HRH2, HSF1, HSP90AA1, HSP90AB1, HSP90B1, HSPA12B, HSPA13, HSPA14, HSPA1A, HSPA1B, HSPA1L, HSPA4, HSPA5, HSPA8, HSPA9, HSPB1, HSPB2, HSPB6, HSPB8, HSPD1, HSPE1, HSPG2, HTR2A, HTR2B, HTR3A, HTRA2, HYOU1, ICAM1, ICAM2, IDH1, IDO1, IFIT3, IFNB1, IFNG, IGF1, IGF1R, IGF2, IGF2BP2, IGFBP2, IGFBP3, IGFBP4, IGFBP5, IGFBP7, IKBKG, IKZF1, IL10, IL11, IL12A, IL13, IL15, IL15RA, IL16, IL17A, IL18, IL18BP, IL18R1, IL18RAP, IL1A, IL1B, IL1R1, IL1R2, IL1RAPL2, IL1RN, IL2, IL22, IL23A, IL2RA, IL2RB, IL3, IL33, IL33R, IL34, IL37, IL38, IL4, IL5, IL6, IL6R, IL6ST, IL7, IL7R, IL9, IMMP2L, IMMT, INA, INS, INSR, INTU, IQGAP1, IRAK1, IRAK4, IRF1, IRF2, IRF5, IRF9, IRS1, IRS2, ISG15, ITCH, ITGA1, ITGA2B, ITGA4, ITGA6, ITGA7, ITGAL, ITGAM, ITGAV, ITGAX, ITGB1, ITGB2, ITGB3, ITLN1, ITPR1, JAG1, JAK1, JAK2, JMJD1C, JMJD6, JPH2, JUN, JUP, KCNA2, KCNA3, KCNA4, KCNA5, KCNB2, KCNH2, KCNJ1, KCNJ11, KCNJ2, KCNJ5, KCNJ8, KCNK2, KCNMA1, KCNN1, KCNN3, KCNQ1, KCNRG, KDM1A, KDM4C, KDR, KEAP1, KIT, KITLG, KL, KLF10, KLF11, KLF4, KLF6, KLK1, KLRK1, KMT2D, KNG1, KRIT1, KRT18, LAIR1, LAMA1, LAMA2, LAMA4, LAMB1, LAMB2, LAMC1, LAP3, LATS2, LBP, LCN2, LDHA, LDLR, LEP, LEPR, LGALS1, LGALS3, LIF, LIFR, LIN28A, LINGO1, LMNA, LONP1, LOX, LPL, LRG1, LRP1, LRP2, LRP6, LRRK2, LTA, LTBP4, LTF, LUM, MAFB, MAFK, MALT1, MANF, MAOA, MAOB, MAP1A, MAP1LC3B, MAP2, MAP2K1, MAP2K3, MAP2K4, MAP2K5, MAP2K6, MAP2K7, MAP3K1, MAP3K11, MAP3K12, MAP3K14, MAP3K20, MAP3K5, MAP3K7, MAP4K2, MAPK1, MAPK10, MAPK11, MAPK14, MAPK3, MAPK7, MAPK8, MAPK8IP1, MAPK9, MAPKAPK2, MAPKAPK3, MAPT, MARCKS, MARCKSL1, MAS1, MASP1, MASP2, MB, MBL2, MBP, MCAM, MCU, MDM2, MEF2A, MEF2C, MEF2D, MERTK, METTL3, MFN2, MGAM, MGLL, MICB, MICU1, MICU2, MIEF1, MIEF2, MIF, MLC1, MLH1, MLKL, MLYCD, MME, MMP1, MMP10, MMP13, MMP14, MMP16, MMP2, MMP8, MMP9, MPL, MPO, MRE11, MSRA, MSTN, MSX2, MT-CO1, MT-CO3, MT-CYB, MT-ND2, MT-ND4L, MT1A, MT3, MTA1, MTARC2, MTF1, MTHFR, MTNR1B, MTOR, MUC1, MUTYH, MYBPC3, MYC, MYD88, MYDGF, MYH10, MYH6, MYH7, MYL1, MYL3, MYL4, MYOC, NAGLU, NAMPT, NAXE, NCAM1, NCF1, NCK1, NDRG2, NDRG4, NDUFA13, NDUFA5, NDUFB2, NDUFC2, NDUFS4, NEDD4, NEFL, NEK8, NES, NEU1, NF2, NFAT5, NFE2L2, NFKB1, NFKBIA, NGB, NGF, NGFR, NHERF2, NID1, NINJ1, NLGN3, NLRC5, NLRP1, NLRP3, NLRX1, NMT1, NOD1, NOD2, NOG, NOL3, NOP58, NOS1, NOS2, NOS3, NOTCH1, NOTCH2, NOX1, NOX4, NPPA, NPPB, NPPC, NPR1, NPR2, NPR3, NPY, NPY1R, NPY4R, NQO1, NR1H2, NR1H3, NR3C1, NR3C2, NR4A1, NR4A2, NRG1, NRP1, NSF, NT5E, NTF3, NTN1, NTRK1, NTRK2, NTS, NUMA1, OCLN, ODC1, OGDH, OGG1, OLR1, OPA1, OPRD1, OPRK1, OPRM1, ORAI1, ORM1, OSM, OSMR, OTUD1, OTUD5, OTUD7B, OXA1L, P2RX7, P2RY1, P2RY11, P2RY12, P2RY13, P4HB, PADI4, PAFAH2, PAK1, PAK3, PAK4, PANX1, PAPPA, PARG, PARK7, PARP1, PARP2, PAX2, PCNA, PCSK9, PDCD6IP, PDE3A, PDE4A, PDE5A, PDE6B, PDGFA, PDGFB, PDGFD, PDHA1, PDIA2, PDIA4, PDP1, PDPK1, PDYN, PECAM1, PELI1, PEPD, PER2, PF4, PFKFB3, PGAM5, PGK1, PHB2, PIAS1, PIK3C2A, PIK3CA, PIK3CB, PIK3CG, PIK3R1, PIK3R3, PIM1, PINK1, PKD2, PKLR, PKM, PKP2, PLA2G10, PLA2G1B, PLA2G2A, PLA2G4A, PLA2G6, PLA2G7, PLAT, PLAU, PLAUR, PLD2, PLG, PLSCR1, PNOC, PNP, PNPLA8, PNPO, POMC, PON1, POR, POSTN, PPARA, PPARD, PPARG, PPARGC1A, PPIA, PPID, PPIF, PPIG, PPM1D, PPP1CA, PPP1CC, PPP1R15A, PPP1R1B, PPP2CA, PPP2CB, PPRC1, PRCP, PRDX1, PRDX2, PRDX5, PRDX6, PRF1, PRKAA1, PRKAA2, PRKAB1, PRKACA, PRKACG, PRKAG2, PRKCA, PRKCB, PRKCD, PRKCE, PRKCG, PRKCI, PRKCZ, PRKDC, PRKG1, PRKN, PRMT5, PRNP, PROC, PROCR, PROK2, PROM1, PROS1, PSAP, PSEN1, PSMA2, PSMA7, PSMC3, PSMC5, PSMC6, PTAFR, PTEN, PTGDS, PTGER1, PTGER2, PTGER3, PTGER4, PTGES, PTGIR, PTGIS, PTGS1, PTGS2, PTHLH, PTK2, PTK2B, PTP4A2, PTPA, PTPN11, PTPN3, PTPRC, PTPRO, PTPRU, PTX3, PVALB, PXDN, PXMP2, PXN, QKI, RAB38, RAC1, RACK1, RAE1, RAF1, RALBP1, RAMP1, RBM3, RBMS1, RBP3, RCAN1, REG3A, RELA, REN, REST, RETN, RGS16, RGS19, RHOA, RHOB, RHOD, RIMS1, RIPK1, RIPK2, RIPK3, RNASE3, RNF5, ROBO1, ROCK1, ROCK2, RORA, RPS27A, RPS6KA5, RPS6KB1, RPTOR, RTN4, RUNX1, RUNX2, RYK, RYR1, RYR2, S100A12, S100A6, S100A8, S100A9, S100B, S1PR1, S1PR2, S1PR3, SAA1, SAA4, SALL1, SART1, SAT1, SCARB1, SCG2, SCN5A, SDC1, SDHA, SDHB, SELE, SELENBP1, SELENOP, SELENOT, SELL, SELP, SELPLG, SEMA7A, SERPINA1, SERPINA3, SERPINC1, SERPINE1, SERPINF1, SERPINF2, SERPING1, SERPINI1, SESN2, SETD2, SETDB1, SFN, SFTPC, SGCB, SGK1, SH2B3, SH3GLB1, SHC1, SHH, SI, SIAH2, SIGMAR1, SIK2, SIRPA, SIRT1, SIRT2, SIRT3, SIRT6, SLC11A2, SLC12A2, SLC12A4, SLC12A5, SLC16A1, SLC17A5, SLC18A2, SLC18A3, SLC1A1, SLC1A2, SLC1A3, SLC22A2, SLC22A3, SLC22A4, SLC22A6, SLC22A8, SLC24A3, SLC25A3, SLC25A4, SLC27A4, SLC29A1, SLC29A4, SLC2A1, SLC2A3, SLC3A2, SLC40A1, SLC4A4, SLC5A1, SLC5A2, SLC5A6, SLC6A19, SLC6A2, SLC6A3, SLC6A4, SLC6A9, SLC7A11, SLC8A1, SLC8A2, SLC8A3, SLC9A1, SLC9A3, SLCO2A1, SLIT2, SLPI, SMAD1, SMAD2, SMAD4, SMAD5, SMARCA4, SMARCAL1, SMN1, SMPD1, SMPD2, SMPD3, SMURF2, SNAI1, SNAP25, SNCA, SNX10, SOAT1, SOCS1, SOCS3, SOD1, SOD2, SOD3, SORBS3, SOS1, SOX4, SOX9, SP1, SP3, SPARC, SPON1, SPP1, SPRED2, SPTAN1, SQSTM1, SRC, SRF, SRPK1, SST, STAT1, STAT3, STAT5A, STAT5B, STEAP3, STEEP1, STING1, STIP1, STK11, STMN1, STUB1, SULT1A3, SULT1A4, SUMO2, SUMO4, SUZ12, SYK, SYNGAP1, SYVN1, TAB1, TAB2, TAC1, TACR1, TANK, TAT, TBK1, TBXA2R, TBXAS1, TCAP, TEK, TERF2IP, TERT, TF, TFAP2C, TFEB, TFF1, TFG, TFPI, TFRC, TGFA, TGFB1, TGFB2, TGFBI, TGFBR1, TGFBR2, TGIF1, TGM1, TGM2, TGM3, TH, THBD, THBS1, THBS2, THBS4, THPO, THRA, THY1, TIAL1, TIAM1, TIE1, TIGAR, TIMP1, TIMP2, TIMP3, TIMP4, TJP1, TKT, TLK1, TLR2, TLR4, TLR7, TMBIM6, TMEM79, TMSB4X, TNC, TNF, TNFAIP2, TNFAIP3, TNFRSF10A, TNFRSF10B, TNFRSF11B, TNFRSF12A, TNFRSF1A, TNFRSF1B, TNFRSF9, TNFSF10, TNFSF11, TNFSF12, TNFSF9, TNIP1, TNNC1, TNNI3, TNNI3K, TNNT2, TNXB, TOLLIP, TOMM40, TP53, TPH1, TPI1, TPM3, TPR, TRADD, TRAF2, TRAF3, TRAF6, TRAP1, TREM1, TRIB3, TRIM11, TRIM21, TRIM28, TRIM45, TRIM59, TRIM63, TRIM72, TRIM8, TRPA1, TRPC5, TRPC6, TRPM2, TRPM4, TRPM7, TRPS1, TRPV1, TRPV2, TRPV4, TSC2, TSPAN18, TSPO, TTN, TUBA1B, TUG1, TXN, TXN2, TXNIP, TXNL1, TYK2, TYR, TYRO3, UBE2D3, UBE2G2, UBE2N, UBE2O, UCN, UCN2, UCP1, UCP2, UGCG, UGT1A1, UMOD, UNC5B, USP18, USP29, USP7, UTRN, UTS2, VCAM1, VCAN, VCP, VDAC1, VDR, VEGFA, VEGFB, VEGFC, VHL, VIP, VLDLR, VPS28, VTN, VWF, WDR26, WNT3A, WNT4, WNT5A, WNT9A, WT1, WWP1, WWP2, XBP1, XDH, XIAP, XRCC1, YAP1, YBX1, YEATS2, YRDC, YTHDC1, YTHDF3, YWHAB, YWHAG, YWHAZ, YY1, ZBTB33, ZC3H12A, ZFYVE9, ZNF143

Column: Table1.xlsx-Table_S3-Unnamed_1
Genes (63): ABCB1, ABCG2, ACHE, ADORA1, AKR1B1, ALOX5, APP, ATP1A1, BCHE, CA1, CA2, CDK5, CDK5R1, CHRNA7, COMT, CXCR4, CYSLTR2, DRD2, EDNRA, EDNRB, EGFR, ELANE, EPHX2, ESR1, F2, F3, FLT1, GSK3B, HRH1, HRH2, HSP90AA1, KDR, KIT, MAOA, MAOB, MAPKAPK2, MMP2, NOS2, ODC1, OPRM1, PDPK1, PPARG, PRKACA, PRKCA, PRKCB, PRKCG, PRKCZ, PTGER2, PTGER3, PTGER4, PTGES, PTGS1, PTGS2, SLC5A1, SLC5A2, SLC6A3, SNCA, SRC, TERT, TP53, TXN, TYR, VCP

Column: Table1.xlsx-Table_S4-Unnamed_1
Genes (30): ABCB1, ABCG2, ACHE, APP, BCHE, CXCR4, DRD2, EGFR, ESR1, FLT1, GSK3B, HSP90AA1, KDR, KIT, MAOA, MAOB, MMP2, OPRM1, PPARG, PRKACA, PRKCA, PTGER4, PTGS1, PTGS2, SLC6A3, SNCA, SRC, TP53, TXN, TYR
